Paper: PMC10250372
Gene lists read by software from the paper's tables and supplementary files (Rummagene). Names were converted to human gene symbols, whatever the organism studied; row order is not kept.

Column: 42003_2023_4997_MOESM4_ESM.xlsx-Fig_2d_prop-pfdhps_comb
Caption: Mutations at codons **1**  Supplementary Data 1
Genes (5): SGK1 AGK ALPK2 PTK2 PLK4
